Paper: PMC8740142
Gene lists read by software from the paper's tables and supplementary files (Rummagene). Names were converted to human gene symbols, whatever the organism studied; row order is not kept.

Column: cro-0014-1725.nxml--Stain
Caption: pulp and red pulp disappeared. Images of the autopsy specimen are shown in Figure **2**  Summary of findings from flow cytometry and immunohistochemical staining of the abnormal blastic cellsCD4CD38CD3CD20CD5CD23CD13CD34CD56CD117/c-kit −MPOTdTp53
Genes (8): ANPEP CD34 CD38 CD4 CD5 FCER2 MPO NCAM1
